Paper: PMC13661021
Gene lists read by software from the paper's tables and supplementary files (Rummagene). Names were converted to human gene symbols, whatever the organism studied; row order is not kept.

Column: Supplementaryfile3.docx-1-Gene
Genes (16): ATP5MC3, CIDEB, CIDEC, CPT1A, CS, FH, G6PC1, IRS1, PCK1, PHGDH, PLIN1, PLIN2, PPARG, PPARGC1A, SDHC, UCP3
